Paper: PMC5215621
Gene lists read by software from the paper's tables and supplementary files (Rummagene). Names were converted to human gene symbols, whatever the organism studied; row order is not kept.

Column: v1.xml-Table_3-Genes_of_top_association
Genes (7): RARG, HNMT, CBR3, POR, CAT, HAS3, ABCC1
